Gene lists read by software from the paper's tables and supplementary files (Rummagene). Names were converted to human gene symbols, whatever the organism studied; row order is not kept.

Genes (50): ABI3, ANXA2, ARHGAP1, ARSA, ATF5, ATP5MC3, C12orf75, CALM1, CD7, CD74, CFLAR, CHERP, CHI3L1, CHTF8, CRTC2, CXCR3, DECR1, DHCR7, EFTUD2, EMD, ETHE1, GSTP1, HMGA1, IFI27L2, ITGB1BP1, MAZ, MGST3, MRPL43, MYO1G, PDHB, PEF1, PLD3, PRAM1, PSAP, RASGRP4, RHBDF2, RTL8C, SEPTIN9, SERPING1, SIRT7, SLC25A3, SQSTM1, SSH3, TAPBP, TMEM161A, TP53I13, TRAPPC2L, VIM, XAB2, ZFP36L2
Column: EC-18-0537.nxml--Upregulated
Caption: Significant fold-changes were observed only at the second time point in the obese individuals (**Table 2**)  List of top 50 up- and downregulated genes in the obese group with vitamin D (see Supplementary Table 2 for full list)GeneHBQ1TUBGCP3KANK2FUNDC2AK1SLC25A37FAM210BMTRNR2L9EPB42UBBHEMGNGCATBIRC2TMEM176BHMBSHBBMICALL2AHSPOPTNRNF10HBG2MYL4GMPRKLC3TMEM176AHBDGSTM1ISCA1CA1LYPD2SLC22A16GSTM3HAGHMTRNR2L2PPP1R3BPNPYBX1C7orf73PRDX6DHX16ADIPOR1SLC2A1RUNX2STRADBTESCFAM104AC6orf48EIF1AYRNF175ACKR1

Genes (47): ACKR1, ADIPOR1, AHSP, AK1, BIRC2, CA1, DHX16, EIF1AY, EPB42, FUNDC2, GCAT, GMPR, GSTM1, GSTM3, HAGH, HBB, HBD, HBG2, HBQ1, HEMGN, HMBS, ISCA1, KANK2, KLC3, LYPD2, MICALL2, MIMS2, MYL4, OPTN, PNP, PPP1R3B, PRDX6, RNF10, RNF175, RUNX2, SLC22A16, SLC25A37, SLC2A1, STMP1, STRADB, TESC, TMEM176A, TMEM176B, TUBGCP3, UBB, VCF1, YBX1
Column: EC-18-0537.nxml--Unnamed_3

Genes (860): ABHD4, ABI3, ABO, ACTB, ACTG1, ADAR, ADGRE2, ADORA2A, AGPAT1, AGTRAP, AIP, AKAP8, AKR1A1, ALDH1A1, ALDH2, ALG12, ALG3, ALKBH4, ALOX5, ANAPC11, ANXA1, ANXA2, ANXA4, ANXA5, ANXA7, APBB1IP, APC, APH1B, APMAP, APOBEC3C, APOBEC3G, APOLD1, ARAP1, ARF5, ARHGAP1, ARHGAP17, ARHGAP31, ARHGAP45, ARHGDIA, ARHGDIB, ARHGEF3, ARID3B, ARID5A, ARPC1A, ARRB2, ARRDC5, ARSA, ASAH1, ATF5, ATG13, ATG9A, ATOX1, ATP5F1A, ATP5MC1, ATP5MC3, ATP5PD, ATP6AP1, ATP6AP2, ATP6V0E1, ATP6V1F, AURKAIP1, B2M, B3GAT3, B9D2, BABAM2, BBLN, BCKDHA, BCKDK, BID, BIN2, BLCAP, BLK, BLOC1S1, BLVRA, BORCS7, BRAT1, BTG1, BUD31, C11orf98, C12orf75, C14orf119, C16orf54, C19orf25, C19orf53, C1orf159, C1orf162, C2orf68, C5AR1, C6orf136, CALHM2, CALM1, CALM3, CAMKK2, CAMTA1, CAMTA2, CANT1, CAP1, CAPG, CAPN2, CAPZA2, CAPZB, CARD8, CBR1, CCDC167, CCDC174, CCDC97, CCL5, CCNK, CCR7, CCT8, CD14, CD302, CD33, CD37, CD3G, CD40LG, CD47, CD5, CD53, CD63, CD68, CD7, CD74, CD82, CD8A, CDC123, CDC25B, CDC26, CDC42EP2, CDCA7L, CDIP1, CDK2AP2, CDKN1A, CERS2, CFAP298, CFL1, CFLAR, CFP, CHCHD5, CHCHD7, CHERP, CHI3L1, CHKB, CHMP6, CHTF8, CHTOP, CIAO2B, CIB1, CIRSR, CISD3, CLEC12A, CLEC4C, CLIC1, CLIC3, CLN3, CLPP, CMC1, CMTM7, CNBP, CNN2, CNOT2, CNOT3, CNPY3, CNR2, COA3, COA4, COA5, COASY, COMMD4, COMMD5, COMMD7, COMMD9, COMT, COPE, COPZ1, CORO1A, COTL1, COX4I1, COX5A, COX5B, COX6B1, COX8A, CPPED1, CPSF7, CPVL, CRCP, CRIP1, CRTC2, CSF1R, CSF2RB, CSRP1, CST3, CSTB, CSTPP1, CTDNEP1, CTDSP1, CTSA, CTSC, CTSD, CTSH, CTSS, CUEDC2, CUTA, CXCR3, CYB561D2, CYB5R3, CYBA, CYC1, CZIB, DAD1, DAZAP2, DCTN2, DCTN3, DCXR, DDAH2, DDX19A, DDX39A, DDX56, DECR1, DERL1, DERL3, DGCR2, DGLUCY, DHCR7, DHRS1, DHRS7, DHTKD1, DIABLO, DIPK1A, DLGAP4, DNAJC4, DNASE1, DROSHA, DSTN, DTD1, DTX2, DUSP6, DYNLL1, DYRK1B, ECE2, ECHS1, EDF1, EEFSEC, EEIG1, EFCAB14, EFTUD2, EGLN2, EHD1, EIF4E2, EIF4EBP1, EIF5B, EIPR1, ELP5, EMC4, EMD, EMP3, ENO1, ERCC1, ERGIC1, ERP44, ESYT1, ETFB, ETHE1, EVL, EXOG, EXOSC3, EXOSC5, FAAP20, FAM110A, FAM162A, FAM32A, FBXL12, FBXO25, FBXO44, FCGRT, FCHO1, FCMR, FCN1, FES, FGD3, FGL2, FHIT, FIBP, FKBP15, FKBP1A, FKBP2, FOXN3, FTSJ1, FUCA1, GAA, GAPDH, GATA3, GBA1, GEMIN4, GGA3, GHITM, GLI4, GLMP, GLRX, GMPPA, GNAI2, GNAI3, GNG7, GORASP2, GPBAR1, GPI, GPR132, GPR34, GPS1, GPS2, GRPEL1, GSN, GSS, GSTP1, GSTT1, GTF3C6, GZMH, GZMM, HADHA, HADHB, HAX1, HBA1, HBA2, HCFC1R1, HCK, HCST, HERPUD1, HEXA, HEXIM1, HIGD2A, HLA-A, HLA-B, HLA-DMA, HLA-DMB, HLA-DPA1, HLA-DPB1, HLA-DQB1, HLA-DRB1, HLA-DRB5, HM13, HMGA1, HMGN2, HMGN3, HMOX2, HOPX, HSF1, HSP90B1, HSPA8, HUS1, HVCN1, HYLS1, HYPK, IDH3B, IDH3G, IFI27L2, IFITM2, IK, IKZF1, IL16, IL17RA, IL32, ILK, INO80C, INPP5D, INTS11, IP6K2, IRF7, IRF8, ISG20L2, ITGB1BP1, ITPA, KDELR1, KIF27, KLF2, KLF6, KLHDC8B, KLHL22, KXD1, LAIR1, LAIR2, LAMTOR2, LAMTOR4, LAT, LCK, LCP2, LDAF1, LDHA, LGALS1, LGALS9, LILRA1, LILRA2, LILRB2, LIMD2, LIME1, LIPA, LMAN2, LRPAP1, LSM10, LSM12, LSP1, LUC7L2, LY86, LYAR, MAFB, MAN2B1, MAN2B2, MAP4K1, MAP7D1, MAPK1IP1L, MAPRE2, MARCHF9, MAZ, MBD6, MBOAT7, MDH2, MEA1, MEAF6, MED15, MED19, METTL26, MFF, MFNG, MGST3, MICOS13, MID1IP1, MIIP, MINDY1, MIS18A, MLF2, MLX, MNT, MOB3A, MPIG6B, MRPL2, MRPL23, MRPL34, MRPL4, MRPL43, MRPL52, MRPL55, MRPS11, MRPS25, MRPS26, MRPS34, MRPS7, MRTFA, MS4A6A, MSN, MT1F, MVB12A, MVD, MYADM, MYD88, MYDGF, MYL12A, MYO1G, MZB1, NABP1, NCKIPSD, NDRG1, NDUFA2, NDUFA3, NDUFA8, NDUFA9, NDUFAF3, NDUFB7, NDUFB8, NDUFC1, NDUFS7, NDUFS8, NECAP2, NEMF, NFAM1, NFKBIA, NICOL1, NOL12, NPC2, NPRL2, NR1D1, NR1H2, NRBP1, NRGN, NRROS, NSDHL, NSRP1, NTPCR, NUDC, NUDT5, NUMB, ODAD1, OSBPL2, OSCAR, OTUB1, OVCA2, PABPC1, PAFAH1B3, PARK7, PARVG, PAXX, PCTP, PDCD6, PDHA1, PDHB, PDIA4, PDLIM2, PEAK3, PEF1, PEX14, PF4V1, PFKL, PFN1, PGAM1, PGK1, PHKG2, PIAS3, PIGBOS1, PIGF, PIGQ, PIGT, PIK3R5, PKM, PKN1, PLAAT3, PLAUR, PLBD1, PLD3, PLEK, PLEKHJ1, PLIN2, PLOD1, PLP2, PLPPR2, PNKD, PNOC, POLE3, POLR1E, POLR2A, POLR2C, POLR2E, POLR2F, POLR2I, POLR2L, POMGNT1, POMZP3, POR, POU2F2, PPCS, PPIB, PPID, PPP1CA, PPP1R11, PPP1R14A, PPP1R2, PPP1R7, PPP2R1A, PPP4C, PPT1, PRAF2, PRAM1, PRDX3, PRELID1, PRF1, PRKAB1, PRMT2IP, PRR13, PRR14, PSAP, PSENEN, PSMA1, PSMB3, PSMB8, PSMC1, PSMD11, PSMD13, PSMD14, PSMD2, PSMD3, PSMD4, PSMD7, PSMD9, PSME1, PTAFR, PTBP1, PTGES3, PTGS1, PTPA, PTPRE, PTTG1, PTTG1IP, PUF60, PYCARD, RAB11B, RAB37, RAB7A, RAB8A, RABAC1, RABIF, RABL2A, RAC2, RANBP3, RARA, RASGRP4, RBM18, RBPJ, RCSD1, REEP5, RELL1, REX1BD, RFXANK, RGL2, RGS14, RGS19, RHBDF2, RHOA, RHOC, RHOF, RHOT2, RIPOR1, RNASEH2C, RNF166, RNF181, RNF185, RNF44, RNH1, RNPS1, RPL8, RPN1, RPP25L, RPS6KA1, RPS6KL1, RRP7A, RTF2, RTL8A, RTL8C, S100A10, S100A13, S100A4, S1PR1, SBNO2, SCAMP2, SCAMP3, SCIMP, SCNM1, SDHAF2, SDHB, SDHC, SDHD, SEC13, SEC61B, SEC61G, SELPLG, SERBP1, SERP1, SERPING1, SF1, SF3A1, SF3A2, SF3B2, SF3B4, SF3B5, SFPQ, SGCB, SGF29, SH2D2A, SH2D3A, SH3BGRL, SH3BGRL3, SH3BP2, SHC1, SHFL, SIGLEC10, SIKE1, SIPA1, SIRPB2, SIRT6, SIRT7, SIT1, SLA, SLC25A3, SLC25A38, SLC25A5, SLC31A2, SLC35B2, SLC35H1, SLC39A4, SLC43A2, SLC43A3, SLC67A1, SMIM14, SMIM3, SMPD4, SNAI3, SNRNP25, SNRNP35, SNRNP40, SNRPA, SNRPB2, SNX17, SNX5, SON, SP2, SPATA2, SPCS2, SPG21, SPIB, SPN, SPNS1, SPON2, SPRTN, SPRYD3, SQOR, SQSTM1, SREBF2, SRF, SRI, SRRT, SSH3, SSR3, STARD3, STAT3, STOM, STRADA, SULT1A1, SUPT4H1, SURF1, SYNGR1, SYNGR2, SZRD1, TAF1C, TAGAP, TAGLN2, TAPBP, TAPBPL, TARP, TCF7, TCIRG1, TCL1A, TEN1, TEX264, TFAP4, TGFB1, THEMIS2, THOC7, THRAP3, THYN1, TICAM1, TINF2, TLR8, TMED10, TMED5, TMEM109, TMEM134, TMEM138, TMEM161A, TMEM167A, TMEM179B, TMEM205, TMEM208, TMEM216, TMEM219, TMEM230, TMEM258, TMEM35B, TMEM43, TMEM50A, TMEM63A, TMSB10, TMUB1, TMX1, TNFRSF10C, TNFRSF1B, TNFSF13, TOB1, TOM1, TOR1A, TP53I11, TP53I13, TPI1, TPM3, TPMT, TPP1, TRAF7, TRAP1, TRAPPC1, TRAPPC2L, TRPC4AP, TRPT1, TSC22D4, TSHZ2, TSPO, TTC38, TUBA1B, TUBB, TUBB1, TUFM, TWF2, TYMP, U2AF2, UBA7, UBASH3A, UBE2A, UBXN11, UCP2, UFC1, UNC119, UNC13D, UQCC3, UQCC5, UQCRC1, UQCRC2, URGCP, USB1, VAMP8, VAPA, VARS1, VASP, VCP, VDAC3, VDR, VIM, VKORC1, VPS16, VPS29, VPS37B, WARS1, WAS, WASHC3, WBP1, WDR1, WDR54, WDR83OS, WIPF1, WLS, WRAP73, WWP2, XAB2, XCL1, XPA, XRCC6, YIF1B, YWHAE, ZBTB45, ZC3H3, ZC3HC1, ZDHHC12, ZDHHC24, ZFP36, ZFP36L2, ZMAT5, ZNF107, ZNF226, ZNF384, ZNF385A, ZNF414, ZNF48, ZNF593, ZNF655, ZNF827, ZNHIT1, ZNRD2
Column: supplementary_table_2.xlsx-UP_-_plugin_simple_diffexp_9-Supplemental_Table_2
Caption: Supplemental Table 2. Full list of up- and downregulated genes in obese group with vitamin D with fluctuation <0,05 and diffexp q-value <0,05

Genes (861): AAAS, AAK1, AAR2, AATF, ABHD14A, ABHD14B, ABT1, ABTB3, ACAA2, ACOT8, ACTR1A, ACTR3, ACY1, ACYP2, ADA2, ADAM8, ADGRE3, ADI1, ADPGK, ADPRS, ADRM1, ADSL, AGA, AHSA1, AKR1B1, AKR1C3, AKT1S1, ALDH3B1, ALDOA, AMPD2, ANAPC16, ANAPC5, ANGPT2, ANKRD44, ANKZF1, ANPEP, ANXA11, ANXA6, AOAH, AP1G2, AP2M1, AP2S1, APEX1, APH1A, APLP2, APRT, ARF1, ARF3, ARF4, ARFRP1, ARGLU1, ARHGAP25, ARHGAP9, ARHGEF1, ARHGEF2, ARL11, ARL6IP5, ARPC5, ARRB1, ASF1B, ASGR2, ASRGL1, ATAT1, ATG4B, ATP1A3, ATP5F1B, ATP5F1C, ATP5IF1, ATP5PB, ATP5PO, ATP6V0D1, ATP6V1B2, ATP6V1E1, ATP6V1G1, ATXN10, B3GALT4, BACC1, BAG6, BANF1, BATF, BCAP31, BCCIP, BECN1, BRD2, BTN3A2, C11orf58, C18orf32, C6orf89, CACYBP, CAD, CAPN1, CARD19, CARS1, CASP1, CAT, CCAR2, CCDC124, CCDC159, CCDC59, CCND3, CCNDBP1, CCR3, CCT5, CCT6A, CD160, CD164, CD27, CD2BP2, CD300A, CD300LF, CD3E, CD4, CD44, CD6, CD9, CDA, CDC20, CDC37, CDC42, CDC42EP1, CDC42SE1, CDC50A, CDS2, CEACAM21, CEACAM3, CEACAM4, CEBPD, CFDP1, CHIC2, CHMP2A, CHMP4B, CHST12, CISD1, CLASRP, CLEC4A, CLU, COA6, COPG1, COPS7B, COPS9, COQ8A, COQ9, COX17, CPQ, CRIP3, CRLF3, CSF3R, CSNK1D, CST7, CSTA, CTBS, CTSW, CWC15, CWC25, CX3CR1, CXXC1, CYRIA, CYTH4, DAPP1, DBNL, DCAKD, DDA1, DDRGK1, DDX18, DDX28, DDX39B, DDX5, DDX50, DDX60L, DEDD2, DEF6, DENND10, DENND1C, DENND2D, DGCR6L, DGUOK, DHPS, DHRS12, DHX34, DLD, DNAJB9, DNAJC15, DNAJC17, DNAJC8, DNASE2, DOCK8, DPEP2, DPF2, DPM3, DPP7, DPY30, DRAP1, DUS2, DUSP23, DUSP3, DYNC1I2, DYNC1LI1, DYNLRB1, DYNLT1, EAPP, EHMT1, EID1, EIF2S2, EIF3D, EIF3H, EIF3K, EIF3M, EIF4E, EIF4G1, EIF4G2, EIF5, EIF6, ELK3, ELMO1, ELMO3, ELOVL1, EMC6, EMG1, ENDOV, ENOSF1, ENY2, EPHX2, EPS15L1, ERGIC3, EWSR1, EXOC7, EXOSC7, F11R, FANCD2, FCER1A, FCER1G, FCRL6, FDFT1, FDPS, FERMT3, FKBP11, FLT3LG, FOXO1, FXN, FXYD5, GAB3, GABARAP, GALK1, GALM, GCHFR, GDI1, GLIPR2, GLOD4, GMIP, GMPR2, GNAS, GNG2, GNG5, GNLY, GNPTG, GPHN, GPN2, GPR108, GPR171, GPSM3, GPX4, GPX7, GRM4, GRN, GRSF1, GSTK1, GSTO1, GTF2H5, GTF3C5, GZMB, GZMK, H2AC8, H2AZ1, H2BC11, H2BC12, H3-3A, H3-3B, H3C10, HACD4, HDAC1, HDLBP, HEATR4, HEXB, HGF, HIKESHI, HINT2, HK1, HLA-DRA, HMOX1, HNRNPA1, HNRNPF, HPN, HPSE, HRH2, HS1BP3, HSBP1, HSH2D, HSPA1A, HSPB1, ICAM2, ICAM3, ID2, IER2, IER3IP1, IFI30, IFI35, IFNAR2, IFNGR1, IFNGR2, IFT27, IGFLR1, IKBKG, IL10RA, IL10RB, IL2RG, IL6R, IMP4, IMPDH1, INF2, IRF2, ISCU, ISG20, IST1, ITGA5, ITGB7, ITM2B, ITPK1, JAK3, JARID2, KCNAB2, KGD4, KLF7, KLRB1, KLRG1, KMT2E, KRTCAP2, KRTCAP3, LAG3, LAMP2, LAMTOR1, LAPTM4A, LAPTM5, LAT2, LBH, LCP1, LDHB, LDOC1, LEF1, LEPROTL1, LILRA3, LILRA4, LILRB4, LLPH, LMF2, LPAR5, LRMDA, LRRC25, LRRFIP1, LSM2, LSM4, LSM6, LST1, LTA4H, LTBR, LXN, LY6E, LY9, LYRM2, LYZ, M6PR, MADD, MAEA, MAP1LC3A, MAP3K7CL, MAPKAPK3, MAX, MCRIP1, MDH1, MDP1, MECOM, MED20, MFSD1, MGAT1, MGLL, MGRN1, MICAL1, MICU1, MIEN1, MITD1, MMAB, MMP25, MORF4L1, MPC1, MPG, MPHOSPH8, MPV17, MRFAP1L1, MRPL10, MRPL11, MRPL12, MRPL14, MRPL16, MRPL17, MRPL20, MRPL22, MRPL27, MRPL37, MRPL38, MRPL40, MRPL41, MRPL44, MRPL49, MRPL51, MRPL53, MRPL54, MRPL57, MRPL9, MRPS12, MRPS14, MRPS15, MRPS2, MRPS27, MSRB1, MT1X, MTHFS, MX2, MXD1, MYL12B, MYL6, MYL9, MYO1F, MZT1, MZT2A, N4BP2L2, NAA20, NAA38, NAIP, NAPA, NARF, NCF4, NCR3, NCSTN, NDE1, NDEL1, NDUFA10, NDUFA11, NDUFA12, NDUFA13, NDUFA7, NDUFAB1, NDUFB10, NDUFB4, NDUFB6, NDUFB9, NDUFS2, NDUFS3, NDUFV2, NEU1, NFATC1, NFYC, NHERF1, NINJ1, NIT2, NLRP1, NME2, NMRAL1, NOL7, NONO, NOP10, NOP16, NRDC, NRDE2, NRM, NSFL1C, NSG1, NSMCE1, NT5C, NUP42, NUTF2, OAS1, OAZ2, OLFM2, ORC4, ORMDL1, OS9, OSBPL8, OSGEP, OST4, OSTF1, OXLD1, P4HB, PABPC1L, PADI4, PAIP2, PARL, PBDC1, PCBD1, PDCD1, PDCD5, PDK2, PDLIM1, PDLIM5, PEBP1, PET100, PEX16, PF4, PFDN1, PFDN2, PGLS, PGRMC1, PHB1, PHF1, PHF20, PHPT1, PI3, PIGO, PIH1D1, PKN2, PLAGL1, PLD4, PLEKHF1, PLIN3, PLSCR3, POLD4, POLDIP3, POLR1F, POLR1H, POLR2G, POLR2J, POLR2J2, POMP, POP4, PPCDC, PPHLN1, PPIH, PPM1F, PPM1G, PPME1, PPOX, PPP1R10, PPP1R18, PPP2R5B, PPP6C, PPP6R1, PRCC, PRCP, PRDX1, PREB, PRKAG1, PRKCQ, PRMT1, PRRG4, PRSS23, PRTN3, PSD4, PSMA2, PSMA4, PSMA5, PSMA6, PSMA7, PSMB1, PSMB10, PSMB5, PSMB6, PSMB9, PSMC2, PSMC4, PSME2, PSME3, PSTPIP1, PTK2B, PTPMT1, PTPN6, PXN, PYCR2, PYM1, QDPR, R3HCC1, RAB11A, RAB14, RAB18, RAB1B, RAB24, RAB29, RAB3A, RAB3D, RAB5C, RABGAP1L, RAC1, RAD23A, RAN, RANGRF, RAP1B, RASAL3, RASSF4, RB1CC1, RBCK1, RBM34, RBM4, RBM42, RBM8A, RBMX2, REEP4, RELA, RER1, RESF1, RGS3, RHBDD2, RHOG, RIPOR2, RNASE2, RNASET2, RNF114, RNF130, RNF141, RNF167, RNF31, RNF7, ROMO1, RP9, RPA2, RPA3, RPL18, RPL19, RPL26L1, RPL27, RPL37A, RPN2, RPP21, RPS19, RPS2, RPS26, RPS4X, RPS6KB2, RRM2, RSRP1, RSU1, RTRAF, RUBCNL, RUSC1, S100A11, S100A6, SAP30BP, SARAF, SAT2, SATB1, SCAND1, SCLT1, SCML4, SCO2, SCRN2, SCYL1, SDF2, SDF2L1, SDF4, SDR39U1, SEC11A, SEC62, SECTM1, SELENOM, SELENOW, SELL, SEMA4A, SEPTIN6, SERINC3, SERPINA1, SERPINB1, SERPINB6, SERTAD1, SFT2D1, SFXN3, SGTA, SH2D1B, SH3BP1, SHISA5, SHMT2, SIGIRR, SIGLEC9, SIRPB1, SIRT2, SKAP1, SKAP2, SLA2, SLC16A5, SLC25A45, SLC35C1, SLC39A3, SLC44A2, SLC46A3, SLC7A6, SLPI, SMAGP, SMAP1, SMARCC2, SMDT1, SMG9, SMIM1, SMIM20, SMIM7, SNAP29, SNAPC5, SNRNP27, SNRPB, SNRPC, SNRPD3, SNU13, SNX4, SORBS3, SOX4, SP110, SPARC, SPATC1L, SPDYE1, SPI1, SPOP, SRA1, SREK1IP1, SRP14, SRP19, SRP72, SRPK1, SRPRA, SRRM1, SSH2, SSNA1, SSR2, SSR4, STAT2, STAT6, STEAP4, STING1, STK10, STN1, STT3A, STX5, STYXL1, SUMF2, SUMO1, SUMO2, SUPT5H, SURF4, SUSD3, SYK, SYNRG, SYVN1, TAF12, TBC1D10C, TBC1D22A, TBC1D7, TBCB, TBCC, TBXAS1, TCEA2, TCF25, TCF4, TCN1, TECR, TES, TESPA1, TFIP11, TGIF1, THAP7, TIMM13, TIMM17B, TIMP1, TKT, TLE3, TLR9, TM9SF1, TMBIM1, TMBIM4, TMBIM6, TMC4, TMC6, TMED4, TMEM106C, TMEM107, TMEM120A, TMEM127, TMEM147, TMEM14A, TMEM14C, TMEM175, TMEM223, TMEM45B, TMEM59, TMEM60, TMEM71, TMEM9, TMEM91, TMIGD2, TNFAIP8, TNFRSF10D, TNFRSF17, TNFRSF1A, TPD52L2, TPM2, TPRKB, TPST1, TRAF3IP3, TREM1, TREML1, TREML2, TRIB2, TRIM13, TRIM21, TRIM62, TRMT112, TRMT9B, TSACC, TSEN34, TSLIG1, TSPAN14, TST, TSTD1, TUBA4A, TXN2, TYROBP, UBALD1, UBALD2, UBE2D1, UBE2I, UBE2L3, UBE2N, UBL5, ULK4, UPF2, UQCR10, UQCRFS1, UQCRQ, URM1, USE1, USP39, USP4, UTP6, VAMP2, VEGFB, VMA22, VPS28, VRK3, WASF2, WBP2, WBP4, XKR8, XPNPEP1, YIPF4, YJU2B, YPEL5, YY1AP1, ZC3H15, ZFAND6, ZFP36L1, ZNF138, ZNF169, ZNF24, ZNF32, ZNF333, ZNF592, ZNF706, ZSWIM7, ZYX
Column: supplementary_table_2.xlsx-UP_-_plugin_simple_diffexp_9-Unnamed_4
Caption: Supplemental Table 2. Full list of up- and downregulated genes in obese group with vitamin D with fluctuation <0,05 and diffexp q-value <0,05

Genes (181): ABCB4, ACKR1, ADIPOR1, ADM, AHSP, AK1, AKAP19, ALAS2, ANK1, ARID5B, ATP5F1E, B4GALT7, BAG1, BBOF1, BIRC2, BLVRB, BTG2, C19orf33, C1orf174, CA1, CCS, CD48, CDC34, CEBPZ, CR1L, CTSG, CUL4A, CYBRD1, DCAF12, DEMA1, DHX16, DMTN, DPCD, DPM2, EIF1AY, EIF2AK1, EIF3E, EIF4A1, EPB42, FBXO9, FECH, FGFR1OP2, FIS1, FUNDC2, FXYD2, GCAT, GFUS, GLUL, GMPR, GPR146, GPX1, GSTM1, GSTM3, GUK1, GYPA, GYPC, HAGH, HBB, HBD, HBG2, HBM, HBQ1, HEMGN, HIGD1B, HLA-C, HMBS, HPS1, IFI27, IFIT1B, INAFM1, ISCA1, JAZF1, KANK2, KIR2DS4, KLC3, KTN1, LARP7, LCN2, LGALS3, LRG1, LRSAM1, LTF, LYPD2, MARCHF2, MARF1, MCOLN1, MFSD2B, MICALL2, MIMS2, MKRN1, MPP1, MYL4, NFE2, NINJ2, NPRL3, NUP88, OAZ1, OPTN, OSBP2, PADI2, PBLD, PCGF5, PFDN5, PITHD1, PITRM1, PLEK2, PNISR, PNP, POFUT4, PPP1R3B, PPP2R5C, PRDX6, PROK2, PSMG4, PYGL, R3HDM4, RAB2B, RNF10, RNF144B, RNF175, RPL13A, RPL18A, RPL30, RPL34, RPL39, RPL41, RPL9, RPS16, RPS18, RPS20, RPS4Y1, RPS7, RPS9, RPSA, RSAD2, RUNX2, S100A9, S100P, SELENBP1, SELENOH, SELENOK, SLC12A5, SLC14A1, SLC22A16, SLC25A37, SLC25A39, SLC2A1, SLC4A1, SNCA, SND1, ST6GALNAC4, STMP1, STRADB, SVBP, SVIP, TAF1D, TAL1, TANGO2, TESC, TGFA, THEM5, TLR4, TMEM176A, TMEM176B, TNFAIP6, TRIM10, TSNAX, TUBB4B, TUBGCP3, UBB, UBE2F, UROS, VCF1, VCF2, WDR45, YAF2, YBX1, ZMAT2, ZNF23, ZNF718, ZNF814
Column: supplementary_table_2.xlsx-UP_-_plugin_simple_diffexp_9-Unnamed_8
Caption: Supplemental Table 2. Full list of up- and downregulated genes in obese group with vitamin D with fluctuation <0,05 and diffexp q-value <0,05

Paper: PMC6499919
